Paper: PMC5805434
Gene lists read by software from the paper's tables and supplementary files (Rummagene). Names were converted to human gene symbols, whatever the organism studied; row order is not kept.

Column: medi-97-e9759-s002.xlsx-enrichment_KEGG-matching_proteins_in_your_network_labels
Caption: Supplemental Digital Content
Genes (12): ADA ANGPT1 CASP8 CCL13 CD244 CD274 CD4 CD40 DCN EGF HGF IL12A

Column: medi-97-e9759-s002.xlsx-enrichment_KEGG-Unnamed_6
Caption: Supplemental Digital Content
Genes (18): ANGPT2 CCL19 CCL4 CD4 CD40 CD40LG CD5 CD8A CSF1 CXCL10 EGF HGF IL12A IL12RB1 KLRD1 PDGFB TGFB1 VEGFA

Column: medi-97-e9759-s002.xlsx-enrichment_KEGG-Unnamed_7
Caption: Supplemental Digital Content
Genes (17): CCL23 CCL4 CD40 CD40LG CD8A CSF1 CX3CL1 CXCL12 EGF HGF IL12A KDR KLRD1 NCR1 PDGFB TGFB1 VEGFA

Column: medi-97-e9759-s002.xlsx-enrichment_KEGG-Unnamed_8
Caption: Supplemental Digital Content
Genes (13): CCL4 CD40 CD40LG CSF1 CXCL10 CXCL5 EGF HMOX1 IL12A PDCD1 PDGFB TGFB1 VEGFA

Column: medi-97-e9759-s002.xlsx-enrichment_KEGG-Unnamed_9
Caption: Supplemental Digital Content
Genes (12): CD27 CD40LG CD8A CX3CL1 CXCL11 CXCL5 HGF IL7 PGF TEK TGFB1 VEGFA

Column: medi-97-e9759-s002.xlsx-enrichment_KEGG-Unnamed_10
Caption: Supplemental Digital Content
Genes (10): CD40 CXCL10 CXCL12 CXCL9 IL7 KDR PDCD1 TGFB1 VEGFA VEGFC

Column: medi-97-e9759-s002.xlsx-enrichment_KEGG-Unnamed_11
Caption: Supplemental Digital Content
Genes (8): CD40LG CXCL11 IL12A KDR PDGFB TNFSF14 VEGFA VEGFC

Column: medi-97-e9759-s002.xlsx-enrichment_KEGG-Unnamed_12
Caption: Supplemental Digital Content
Genes (5): CSF1 CXCL12 PDGFB PGF VEGFC

Column: medi-97-e9759-s001.xlsx-Sheet1-Protein
Caption: Supplemental Digital Content
Genes (42): ADA ANGPT1 CCL13 CCL19 CCL23 CCL4 CD244 CD27 CD274 CD4 CD40 CD40LG CD5 CD8A CRTAM CSF1 CXCL1 CXCL10 CXCL11 CXCL13 CXCL5 CXCL9 DCN EGF GZMA GZMH HGF HMOX1 IL12RB1 IL7 KLRD1 MMP7 NCR1 PDCD1 PTN TEK TGFB1 TNFRSF12A TNFRSF21 TNFRSF9 TNFSF12 TNFSF14
